Paper: PMC9234173 (part 2 of 3)
Source: Rummagene, which extracts columns of genes from supplementary tables. Genes are given as human symbols even where the study used another organism, and not in the table's order.

Column: Table_1.xlsx-Supplementary_Table1-Symbol
Caption: was downloaded from HumanTFDB (14) to investigate the transcriptionally regulated activity of SDEGs ( **Supplementary Table 1**)  Click here for additional data file
Genes (1634): ZNF888, ZNF66, SCRT2, PRDM12, ZNF547, FIZ1, HSF5, TCF3, FOXL1, ZNF112, THAP11, KLF17, ZNF546, ZKSCAN5, OVOL3, ZNF256, ZNF264, ZNF90, MIXL1, ZGLP1, ZNF260, FIGLA, ZNF70, NKX2-2, ZMIZ2, ZNF655, ZNF492, SP6, MECP2, GATAD2A, ZFP14, TCF15, SP110, HOXB5, ZNF536, ZNF607, ID2, ZNF763, MBD3, TSHZ3, HSFY2, HOXA3, PAX9, CENPT, ZNF225, ZNF497, CSRNP2, CREBL2, NFIL3, BATF, ZNF561, ZBTB41, PPARA, FEZF2, ZNF197, ZNF687, KLF4, SON, NKX2-8, ZNF671, ZNF512B, ZNF467, ESX1, CIZ1, TSHZ2, SP1, BCL11A, DMRT3, THYN1, HOXA10, ZNF548, RAG1, NR2F1, SOX30, ZNF366, ZSCAN21, ZNF32, ZNF169, TSC22D1, CCDC88A, CBFB, ZNF382, ESRRG, ZNF580, BAZ2B, ZNF436, ZNF214, GSX1, ZNF318, ZNF681, ZNF300, ZNF705A, PBX3, TCF25, ZNF174, PRDM9, TEF, GLIS1, ZNF429, ZSCAN25, PRDM5, NFYC, PATZ1, LCORL, NFRKB, TLX3, ZNF488, RUNX2, GMEB2, ZNF146, FEZF1, SUB1, ZKSCAN3, MNT, ZNF575, LHX1, TBX5, ARNT, HSFX2, ZNF875, HOXD4, ZBTB18, ZNF530, PIAS3, ADNP2, HDX, DLX3, JUNB, ZNF574, ALX1, ATF2, WIZ, IRX5, ZNF26, KHSRP, HMGB2, RXRA, HES3, TFAP4, ZNF397, ZNF701, DACH1, ZFP69, ZNF121, MYCL, CSDE1, MLXIPL, ATOH7, ZNF511, ZNF223, YBX2, PAX1, STAT4, TSC22D3, HOXA7, ZNF7, LCOR, HOXC11, SMAD9, NR4A1, REST, ZKSCAN7, IRX6, TEAD2, ZNF207, MSX1, AIRE, MAFG, RFX2, MECOM, NANOGP8, CREM, ZFTA, ZXDC, ZNF77, ZNF354B, GATA4, ZBED2, ZNF683, HHEX, MYOD1, SP5, L3MBTL3, PHB1, ZNF606, PRDM2, STAT5A, ONECUT3, E2F8, NPAS3, ZBTB20, ZKSCAN4, ZNF597, JARID2, ZSCAN20, PAX7, TBR1, RXRG, ZNF784, ZBTB16, SIM1, ZNF165, TCF24, ZNF250, ZNF541, HOXB4, ZNF852, ZNF622, MXD3, MXI1, POU5F2, ZNF501, ZNF624, NFIX, ZIM2, ZNF705B, NKX6-1, ZNF680, ZNF837, ZNF746, ELF5, ASCL5, ZNF518A, TLX2, NKX3-2, PHOX2A, FERD3L, DNAJC1, TCF12, ZNF860, IKZF5, ZNF724, MITF, ZSCAN12, TCF7L2, GCM2, ZNF578, CEBPE, ZNF749, RFX6, ELF2, HNF4G, ZBTB37, HINFP, EPAS1, ETV6, SMAD1, ETV1, ZNF610, GABPA, FOXN4, TFAP2A, SETDB2, ZXDB, GRHL3, CDX2, POU3F1, MYBL2, ZNF619, SMARCAL1, ZNF821, GFI1, SIX1, ZNF596, TADA2A, NFAT5, FOXL2, KLF15, ZNF891, THAP10, ZNF552, HMG20B, OLIG3, PRDM16, TSC22D2, SNAI3, ZNF440, ZNF544, FOXE1, ZNF850, ARGFX, THAP12, ZNF235, ZBTB7C, SCRT1, POU6F1, TOX4, CEBPD, ZNF276, TULP2, SNAPC4, TBX22, NFYA, ZNF664, ZSCAN18, FOXD4L1, DPRX, ZNF528, KLF6, KLF8, TFCP2L1, BBX, PRDM6, AFF2, CENPX, LHX4, MEOX1, TBX18, MEOX2, BATF2, ZNF486, DUX4, ZNF786, MSX2, ZNF579, ZNF502, TBX19, ZSCAN4, BCL6B, NKX1-1, ZNF493, USF1, TFAP2E, CREBRF, RFX1, HIVEP1, PLAG1, ZFP90, HIF3A, TERB1, ETV5, ZNF234, ZNF419, ZNF35, CREB3, ZBTB21, TFAP2B, BHLHA9, NCOA1, PTF1A, ZNF573, NFIB, TFAP2D, KLF7, TBXT, ZNF550, ZNF711, ZNF570, DMTF1, HOXD3, IRF7, RFX4, VSX1, HOXC6, ZNF676, KLF18, HMGB1, PRDM13, EHF, ZNF827, NME2, CREB5, NEUROG2, ZNF704, BMAL2, DLX6, ARID2, ZFP92, NEUROD6, ZNF132, HOXD9, ZNF285, E4F1, PIAS4, ZNF846, TBX15, NFXL1, CEBPG, ZNF689, ZBTB5, ZNF343, ZBTB8B, PAX8, ZNF517, RFXANK, IRF4, ZKSCAN2, ZNF3, TADA2B, SCX, HOXA1, ETV2, ZFHX4, ZNF713, DNAJC2, LHX6, TUB, ZNF771, ZNF175, LBX2, MYNN, IKZF3, NFX1, ZNF333, ZNF416, ATF1, ZNF572, AHRR, ARID3A, ZNF148, CREB3L3, ZNF34, NR6A1, HMX2, ZNF142, YY1, ZBTB32, ZBTB49, SP4, SOX15, HMG20A, HNF4A, IRF5, ZNF431, ZNF19, ZNF48, ZNF114, ARNT2, ZNF212, CIC, PDX1, ZNF461, HOXD11, REPIN1, HOXB3, GLMP, ZNF98, ZNF257, ZNF699, EBF2, EOMES, ZNF426, POU5F1, HOMEZ, ZNF268, HOXC9, PRRX2, ZFP91, PKNOX1, ZNF595, EN2, ZBTB7B, ZNF224, EBF4, HOXB9, ETS2, HES5, ZNF25, ZNF329, HAND1, NPAS1, CNBP, SALL2, SIX3, PITX2, NFKB2, SPZ1, TCF7L1, ZIM3, HMGXB4, PRDM14, ZNF396, ZNF441, ZNF407, FOXI3, ZNF709, ZNF592, TOX3, ZNF586, ZNF24, ZSCAN23, NEUROG1, ZBTB4, ZNF710, ZBTB7A, THAP6, RORA, E2F2, GABPB1, ARID5A, ZNF790, HOXB7, NFATC3, ZNF449, ZNF302, TBX3, HOXC4, IRF9, ZNF770, ZNF134, ZNF124, ZNF14, SMARCC2, TSC22D4, CPEB1, RXRB, CEBPA, IRX3, ZNF444, ZNF398, RLF, ZNF787, E2F6, ZFP30, SNAI2, IKZF4, SREBF1, ZNF692, SOX8, HES4, ELK3, ZNF506, HOXB1, ZNF28, POU1F1, GTF2I, ZNF706, GTF3A, ZSCAN22, VSX2, ASCL4, RORB, ZNF18, SOX3, ZNF549, ZNF605, ZNF684, RCOR2, ZBTB11, ETV3, CPHXL, ZNF221, ZNF714, ZNF571, ZNF408, CAMTA2, OTX1, RAX, ZNF614, ASCL1, AEBP2, MAEL, ZNF776, MESP1, ZNF367, HOXA11, KLF16, ZNF304, THAP7, ZFP69B, OLIG2, SOX17, FOXO1, ZNF562, FOXD4, MLLT10, ZNF490, HEYL, TULP1, RUNX1, ZNF195, ZNF599, SMAD4, ALX3, ZNF136, ZSCAN32, MYT1, EGR1, ZNF772, REL, ZNF526, ARID1B, FOXG1, ZNF737, PRDM10, MBD1, ZNF768, NKX2-3, ZNF616, DBP, ZNF554, SATB1, ZNF879, ZNF774, NR2E3, ZNF551, SMARCE1, ZNF576, GLI4, ZNF669, ISL2, LRRFIP1, ZNF568, ZNF275, ESRRB, ZNF721, IRF3, MYOG, PBX2, TFEC, MIER1, ZNF160, USF3, HOXB13, ZBED6, ANHX, DMBX1, HLF, TFDP3, ZNF202, PLSCR1, RBPJ, ZBED3, SATB2, TBX1, POU3F2, ZFP36L2, GLI1, RCOR3, THAP4, ZNF785, SOHLH1, NFIA, ZNF507, FOXD4L5, ZNF646, POU2F1, DBX2, YBX3, NKX2-4, XPA, TAL2, ZNF519, CAMTA1, HEY2, HNF1B, MEF2A, NCOR2, FOXD1, RFX5, DUXB, LHX5, TAX1BP1, ZNF816, ELF3, FOXA1, MAF1, FOXE3, ZNF577, ZNF491, FOXK1, BACH2, RAX2, EBF3, LEUTX, HMGA1, TFCP2, PHOX2B, HOXA5, CTCF, SP9, GLI2, JUND, EMX1, ZNF556, POU6F2, PIAS1, ZNF682, ZNF789, ZNF320, CDX1, THAP2, ZNF641, HOXC10, MAFA, GATAD1, ZBTB38, RFX8, HOXD8, SP140L, IRX2, ZNF585B, ZSCAN29, POU2F3, TFEB, ZNF277, ESR2, IKZF1, ZNF239, MYC, ZNF135, ZXDA, ZNF487, ZNF627, TFE3, ETV4, ZBTB40, ZNF334, NR2F6, ZNF708, ZNF563, FOXI2, ZNF880, PRRX1, NHLH2, NHLH1, MAFK, RUNX3, ZNF660, ZNF384, GATAD2B, RARG, E2F5, FOXB1, ZNF727, EBF1, L3MBTL1, NFATC4, ZNF780B, MGA, ETS1, DBX1, NANOG, OTX2, ZBTB14, OVOL2, TWIST2, ZNF705G, SOHLH2, ZNF316, UBTFL1, ZFHX2, HES2, ZNF80, MNX1, ZNF813, ZNF823, NSD2, ZNF44, ZNF559, ZNF853, KLF10, TEAD4, GCM1, ZSCAN31, GPBP1, FOXB2, KLF2, LRRFIP2, ZNF213, ZNF420, MBD2, MYRFL, NR1I3, ZSCAN26, ZNF845, KLF14, ZNF283, RHOXF2B, BSX, NKX1-2, ZNF584, NR1H2, ZNF205, TCF7, WT1, TFAP2C, SP3, ZNF805, GATA1, ETV3L, ZNF263, ZNF141, HEY1, CENPS, ZNF200, HMBOX1, ZNF518B, E2F3, HMGB3, NCOR1, STAT5B, E2F4, TRPS1, ZFPM2, ZSCAN10, KLF3, DMRTC2, ZNF433, ZNF747, ZNF233, ZNF618, ETV7, IRX4, ZNF764, GON4L, FOS, ZNF718, NKX2-1, ZNF341, ZNF69, SHOX, HOXB8, AFF1, PPARG, HOXC8, RERE, CUX1, NEUROG3, OVOL1, CDIP1, SOX12, ZNF557, ZNF566, ZNF513, NRF1, MIDEAS, GMEB1, NR2E1, ZNF696, CSRNP1, ZNF585A, TGIF1, TBX4, MYF5, RBCK1, AKNA, PAX6, ZNF280B, ISL1, ZNF653, THAP9, PKNOX2, FOXO4, NKX2-5, ZNF362, OSR2, IRX1, SNAI1, DMRTA2, NR1H4, ZNF740, ZSCAN5C, POU3F3, ZNF626, SMAD5, NFATC1, ZNF581, ZNF181, CARF, THAP5, ZNF560, ZNF140, BARHL1, ZNF514, NFKB1, MAFF, FOSL2, HMX3, ZBTB10, SOX9, KLF1, ARX, CCDC169-SOHLH2, STAT1, THAP1, ZBTB25, ZNF335, ZBTB26, TGIF2, ZMIZ1, GATA2, KRABD5, HMGA2, FOXO6, HOXA4, HAND2, SAMD11, TP73, FOXN3, ZSCAN2, PLAGL2, ZBTB35, ID4, ZFY, TBX6, FOXR1, ZNF565, ZNF782, BNC1, FOXF2, ZNF395, ZNF521, ZBTB48, ZNF773, PLEK, FOXO3, ZNF282, TP63, ZIC4, ZNF485, ASCL2, ZNF155, ZBED4, NEUROD4, ZNF385B, ZNF780A, ZNF23, HOXC13, MBD4, LHX3, ZNF729, SMAD2, ZNF445, PARP12, SMAD3, ZBTB17, ESRRA, CTCFL, ZNF16, POU4F3, ZNF101, NOTO, L3MBTL4, ZNF723, ZNF707, ZNF730, ZNF425, POU5F1B, JAZF1, PPARD, FOXD4L4, NKX6-2, E2F7, HIC2, ZNF8, ZNF319, VAX2, GATA5, BORCS8-MEF2B, ZNF775, TSHZ1, NFYB, SIX4, ZNF84, ZNF92, SPDEF, TEAD1, ZNF385A, BACH1, PAX5, SALL1, LBX1, ZNF841, FOXS1, ZNF559-ZNF177, ARID4B, SOX18, CREB1, MZF1, ERG, SIX5, DMRT2, CEBPB, TFDP2, HSFY1, GBX2, ARID3C, CDX4, AR, TLX1, ZHX1, DMRTB1, LEF1, THRB, HOXA6, ARID3B, FOXR2, ZIC1, MESP2, SOX10, FOXK2, ZFAT, ZNF85, ZNF639, RBPJL, ZNF266, CREB3L4, BARX1, HIVEP2, FOXF1, DLX4, ZFP82, NFE2, MYT1L, ONECUT2, ZNF229, SP2, BARX2, TAL1, ZNF783, POU4F1, TULP3, MIS18BP1, ZFP3, ATF4, POU3F4, ELK4, ZNF648, ZNF211, TGIF2LX, ZNF30, ZNF630, ZNF281, ZNF654, ZNF438, ZNF500, TP53, ATMIN, DEAF1, HSF1, TULP4, ZNF471, ZNF620, DDIT3, NPAS4, ZNF529, TBX21, BLZF1, ARID5B, ZNF143, NRL, ALX4, STAT3, ZNF287, NFIC, ZNF83, MAX, TPRX1, SEBOX, TCF19, GLIS2, ZNF736, ZNF254, ASCL3, PROP1, LIN28A, ZNF705D, GLIS3, ZNF750, JDP2, PRDM4, ST18, LYL1, AHCTF1, ARID4A, AFF3, HOPX, CREB3L1, NR2C2, BMAL1, ZNF836, HIC1, POU2F2, ZBTB2, ZNF726, ZNF510, VAX1, ZNF532, MYRF, ZNF296, NR4A3, ZNF600, ZNF454, ZNF558, DUXA, ZNF589, NR1I2, NKX2-6, HOXD12, ZEB1, ZNF695, SHOX2, EVX1, ZNF391, TBX10, TWIST1, MSC, ZNF473, STAT6, LHX9, MTA2, MEIOSIN, NPAS2, PBX1, ZNF222, KIAA1549, RELA, IRF2, ADNP, ZFP2, DRGX, NR3C1, HIF1A, PURA, SETDB1, STAT2, ZNF658, FOXH1, SOX1, SFPQ, ZNF157, ZNF524, MTF1, NOBOX, ZNF394, HOXD13, GSX2, NR3C2, MAF, DACH2, FOXC1, DLX2, ZNF350, HOXA2, SP140, ZNF792, ATF6, SALL4, FOXM1, MLXIP, ZNF93, ZNF479, RARA, ZNF311, ZBTB45, ZNF670, PITX3, ZNF354A, ZNF678, ZNF226, SIX6, ZNF835, ZNF583, ZSCAN30, HSFX3, CUX2, NR1H3, SOX4, RFX7, BHLHE40, ZNF99, ZBTB43, ZFP41, ZNF180, HES6, ZNF582, ZNF91, MAZ, ATOH1, ZNF677, SETBP1, CREBZF, ZNF569, RORC, HOXA13, ZNF732, SOX21, NR2F2, ZNF358, ZNF324B, EGR4, ZNF75A, ZFP42, GTF2IRD2, NR4A2, ZFP28, ZNF57, ZNF154, PIAS2, ZNF107, ZNF716, ZNF649, JUN, TOX, VEZF1, GBX1, MSGN1, ZNF22, CARHSP1, DMRTC1, ZSCAN5B, USF2, TFAM, NR5A1, HOXA9, ZNF793, ZBED1, PREB, ZNF189, FOXJ3, SOX7, ZNF383, SPI1, FOXQ1, ZBTB8A, ATOH8, ZNF217, PGR, BCL11B, ZNF75D, MYF6, HOXC12, HOXC5, ELF1, ZSCAN16, ZNF267, ZNF446, ZNF10, FOXP4, ZNF665, YBX1, ZIK1, ZNF322, ZIC3, ZNF182, ZNF611, ZNF292, PAXBP1, DLX1, FOXD2, IRF6, TERF1, ZNF469, SSRP1, ZNF41, PURB, SOX2, ZBTB47, ZNF345, EGR2, HSF2, ZNF717, NR5A2, SP8, ZNF480, AHR, ZNFX1, ZFP1, FLI1, ZNF468, ZNF417, NR0B2, TCF21, BCLAF1, HNF1A, ZNF628, ZNF331, BARHL2, SALL3, ZNF430, ZNF415, CDC5L, DMRT1, RHOXF1, GSC2, ZNF280C, INSM2, ZNF540, ZNF688, ZNF778, PAX3, EVX2, ZNF33B, HES1, BHLHE22, NEUROD2, HMX1, CENPA, RFX3, MEF2B, ARID1A, ZNF644, HIVEP3, ZNF814, ELK1, ZKSCAN1, ZNF274, PRDM1, ELF4, ZNF728, SOX11, XBP1, ZNF284, FOXP2, HOXD10, SMAD7, MYSM1, MEIS3, ZNF594, CREB3L2, TBX2, BNC2, THRA, YY2, NFE2L1, SMARCA1, SOX5, RBAK, YEATS4, ZNF652, GPBP1L1, NR0B1, ZFP62, VENTX, HLX, ZIC2, ZNF17, GSC, ATF7, ZNF232, ZNF12, PURG, ZFP36L1, HSF4, FOXN2, ZNF608, ZNF516, ANKRD30A, GCFC2, ZNF672, TBX20, UNCX, PRDM8, TCF23, FOXD4L3, THAP3, ZNF765, SP7, SMAD6, FOXD3, ZFP37, RARB, PAX2, ERF, ZNF735, HESX1, SOX14, TOX2, ZNF273, ZNF878, ZNF675, KLF5, ZNF700, ZNF227, HMGB4, OTP, HMGXB3, GATA6, SOX6, GTF2IRD1, FOSL1, PROX2, TRERF1, SMARCC1, KLF9, ZNF567, ZNF503, ZFHX3, ZNF462, EMX2, ZNF512, GTF2IRD2B, ZNF133, NFE2L2, ZNF791, LYAR, ZNF831, ZSCAN5A, ZNF354C, RREB1, ZSCAN1, TMF1, ZBTB34, MEIS2, HSFX1, LIN28B, IKZF2, ZNF439, ZBTB12, FOXN1, MXD4, MAFB, ZNF37A, ZNF81, ZNF33A, ZNF460, LMX1B, ZNF525, ID3, ZBTB6, NR1D2, ZHX2, CLOCK, TCF4, MEF2D, ZNF236, ZNF483, CC2D1A, FEV, PEG3, ZNF443, ZNF177, ZNF219, DLX5, CSRNP3, NKX6-3, HES7, ZBTB22, TET2, SPIB, GRHL1, BCL6, NKRF, ZNF543, HOXD1, ZNF625, ZKSCAN8, EN1, GABPB2, ONECUT1, FOXI1, ZNF668, MYEF2, RELB, ZBTB39, ZNF800, ZNF248, UBP1, TFDP1, ZNF564, BAZ2A, ZNF251, KLF12, FOXJ1, ZNF766, SOX13, AFF4, ZNF623, ZNF253, ZNF414, ZNF470, KLF13, DMRTC1B, MKX, ZBTB42, UBTF, ZIC5, ZNF184, ZNF613, ZNF230, INSM1, RCOR1, ZNF74, GATA3, ZNF280D, NEUROD1, ZNF621, HOXB6, ZNF496, ZNF883, DMRTA1, ZNF280A, RHOXF2, EGR3, ZSCAN9, FOXA3, CEBPZ, ZNF324, ZNF615, FOXA2, MEIS1, PITX1, TFB1M, ZNF215, BHLHA15, ZNF404, ZFP57, MXD1, ZNF79, SLC2A4RG, ZNF587B, PBRM1, ESR1, ZNF20, ZNF799, ISX, ID1, TGIF2LY, ZNF777, ZNF679, SIX2, ZNF555, ZNF442, ZNF432, ZBED5, ZFX, CRX, ZNF410, ZNF674, WDHD1, MYCN, LHX8, NKX3-1, MIER3, CASZ1, PRDM11, ATF6B, FOSB, ZNF829, CAPN15, GZF1, ZNF100, FOXD4L6, NFE2L3, MTA1, GRHL2, ZBTB44, HSFX4, ZNF667, ZNF587, BHLHE41, FOXP1, ZNF418, ZNF43, NANOGNB, NR2C1, TERF2, BHLHE23, ZNF844, ZNF208, LHX2, SIM2, ZNF865, ZBTB3, ZNF286A, ZNF337, PMS1, CSDC2, ZHX3, FOXP3, ZNF662, ZNF326, MLX, ATF5, ZNF761, PBX4, LTF, E2F1, NFATC2, SREBF2, ZNF2, ZNF697, ZNF76, PROX1, ZNF534, ZBTB1, ZNF423, GFI1B, FAM170A, MEF2C, ZEB2, ZNF45, ZNF808, ZNF347, THAP8, TCFL5, ZNF527, MYB, OSR1, HBP1, VDR, SP100, IRF8, OLIG1, LITAF, TEAD3, ZNF609, NR1D1, ZNF317, LMX1A, MYBL1, ZBTB24, SRF, ZFP64, BATF3, PHTF1, TTF1, PRDM15, SRY, ZNF691, PAX4, FOXC2, HELT, MTA3, ZFPM1, ZNF117, ZGPAT, KMT2C, FOXJ2, ZNF71, GLI3, KLF11, ZNF484, ZBTB33, PLAGL1, SPIC, HOXB2, ZBTB46, ZNF629, ATF3, IRF1, POU4F2, ZNF138

Column: Table_1.xlsx-Supplementary_Table1-Ensembl
Caption: was downloaded from HumanTFDB (14) to investigate the transcriptionally regulated activity of SDEGs ( **Supplementary Table 1**)  Click here for additional data file
Genes (1638): RUNX3, JDP2, ZNF821, PIAS2, ZNF511, TFDP1, ZNF717, ESR1, HOXC8, E2F5, CENPA, IRF1, SOX10, ZBED4, ZNF571, ZNF853, SLC2A4RG, FOXB1, XPA, L3MBTL1, RARB, ZNF367, KHSRP, SCRT1, ZSCAN5C, CSDE1, ATOH8, ZNF93, ZNF436, ETV4, ZNF333, FOXN3, PAX4, ZNF71, ZNF320, ZNF234, SPZ1, HES7, SP100, SPIB, OSR2, ZNF695, PROX2, MEF2A, BMAL1, TSHZ2, ZNF350, TFCP2L1, NPAS2, ZNF573, PRDM1, ZNF780B, ZFP42, SMAD5, ZNF148, ZNF560, ZNF611, CEBPZ, BHLHA15, HMGXB3, NKX2-6, ZNF407, JUND, ZNF3, BARHL1, ZNF793, ZNF169, RLF, ZBTB38, GPBP1, HOXA1, SP1, MAF1, ZNF576, GABPB2, ZNF454, ETV2, FOSB, ZFP82, ZNF44, ZNF558, FOXJ2, CPHXL2, KLF6, THAP7, ZNF726, TULP4, DUX4, ZNF524, RBCK1, ZNF530, ZNF519, MEOX1, AR, ZBTB2, SOX6, IKZF4, EMX1, ZNF547, ZKSCAN8, L3MBTL4, ARID4B, CPEB1, MKX, ATF6B, FOXA2, MAF, SCRT2, NR2E3, TBX15, ZNF277, ZNF70, ZNF829, ZNF426, ZNF419, HOXD3, MSC, ZNF706, ZNF546, SON, TBX20, NR2C2, RCOR3, CIZ1, ID4, ZHX3, ZFP91, HEY2, NANOGP8, ZNF75A, ZNF254, HMG20A, JUNB, PMS1, REL, ZNF99, ZNF724, HOXA10, MIER1, ZNF12, ZNF362, BAZ2B, ZNF485, SP110, HSF5, HOXA11, TP53, GLIS3, ZMIZ2, ZNF253, UNCX, NKX1-1, ELF1, GATA2, ADNP2, ZNF134, SHOX2, ZNF689, ZNF182, ZNF263, MTA1, ZNF586, ZNF831, SAMD11, TCF3, ZNF609, LHX2, MYRF, NANOG, FOXO4, THYN1, HOXA6, HIF3A, ZNF606, ZNF266, ZNF57, SATB2, ARID3B, ZNF569, DACH2, DMTF1, HOXD8, ZBTB48, DLX5, THAP3, ZNF146, XBP1, ZNF311, FOXM1, EBF2, ZNF835, DPRX, HOXB13, ARID1A, CBFB, HMG20B, ZSCAN5B, NR1I3, FOXL3, MZF1, ZNF273, GTF2IRD2B, ZNF8, ST18, ZNF175, TFCP2, ASCL4, CREB3L4, SMAD3, ZNF728, ZNF736, LHX1, SEBOX, ZNF790, ZNF880, NFE2L2, ZNF462, PPARA, FOXJ3, ZNF121, ZNF335, RELB, FOXD4L5, ZNF215, ZNF577, ZBTB8B, PIAS3, FOXA1, ZBED6, IKZF1, MESP2, ZNF497, RXRA, RHOXF2, SNAI2, ZNF534, CSRNP3, ZNF223, E2F6, CREBL2, ZKSCAN3, PRDM5, PBX1, RELA, ZNF69, PHOX2B, ZNF410, ZNF267, AFF2, TRERF1, GRHL1, ZNF669, NR1H3, HESX1, MSX1, THAP1, ZNF778, ZNF544, PLAGL2, PPARG, ZNF506, MYT1, SMARCAL1, E2F3, ZNF180, SALL4, ZFP69B, ZNF430, NFATC4, HOXB8, FOXP1, GLMP, PBX3, ZNF879, ZSCAN23, NKX1-2, PRDM14, ZNF705G, BHLHE41, SMAD6, NEUROD1, SETDB2, SPIC, OVOL1, SIX4, NKX6-3, ZNF512B, LEF1, ID1, MAEL, ZNF776, KLF15, ZFPM1, DLX2, ZNF347, ZNF572, CEBPA, NPAS3, ZNF197, HOXA5, EGR4, ZNF555, ZNF562, DMRT1, ZNF704, PURA, SOX4, ZNF592, ZNF202, KLF8, CENPS, TEAD3, PPARD, SOX3, MLXIP, ZNF487, ZNF521, ZNF124, NPAS1, ZNF543, MYF6, SOX13, ZNF467, HOXB3, MTF1, ZNF607, NFE2L3, HOXB1, SRF, HIC1, MEIS3, ZNF91, USF1, TGIF2LY, TEF, ZNF286A, PIAS1, ZNF92, ARNT2, HOXD9, IRF7, ZBTB7A, DMRT2, NKX6-1, TSC22D4, FOXD4L4, ZNF420, STAT5B, ZNF684, ZNF688, NEUROG2, ASCL1, LIN28B, ZNF221, RAX, ZNF493, ZNF440, DMRTA1, ZNF33A, MEIS2, ELK3, SNAI1, HIVEP3, ZNF775, ZNF771, ZNF479, ZNF33B, ZSCAN10, HOXC5, CRX, ZNF226, VAX1, TAL1, MSX2, GATAD1, ZNF408, RREB1, HMX2, RORC, ZNF799, HEYL, BBX, E2F8, CREB3L3, FEZF2, JUN, ZNF621, AHCTF1, SATB1, ZNF747, NR1H2, CARF, LEUTX, DLX1, CREB5, ZNF836, TET2, ZNF84, NR2E1, MAFF, SIM1, ZNF581, DLX4, ZBTB33, TFB1M, ZNF460, ZNF628, SOX2, FOXO3, ZNF892, NME2, RBAK, ZNF135, E4F1, RORB, HOXD1, ZNF677, ETV3L, ZNF461, TSHZ1, ZNF66, GATA4, CREB3L1, ZSCAN1, ASCL3, KRABD5, IRX6, FOXE3, DMRTC2, ZNF676, ZNF641, POU4F2, IRF9, TCF25, ZNF687, TLX2, DDIT3, ZNF549, ELF2, FOXP2, TBX18, SP140, LRRFIP1, KLF17, ZHX1, TTF1, MAFG, GTF2IRD2, ZNF337, LIN28A, ETV5, SMAD2, RFX4, ZNF358, ZNF737, CCDC88A, ZNF181, GSX2, PLAGL1, ATF4, ZNF579, LYAR, ZNF679, FOXI2, SP140L, TGIF2, ZNF691, ANHX, NKX3-2, NEUROG1, FOXQ1, NFE2L1, ZNF680, SOX15, ARID5B, TERB1, ZEB2, HOXB7, NKX2-5, BACH1, RFX7, ZNF2, STAT2, MEOX2, HOXD10, TOX3, E2F4, ZNF324, ZNF700, ZNF662, CASZ1, NRF1, NFATC3, TGIF2LX, GMEB1, ZFP28, RBPJ, ZNF850, ZNF319, ZHX2, TCF7, ZNF442, HOXC6, RHOXF1, ZFP2, KLF4, ZNF865, FOXS1, HOXC12, ZNF80, FOXI3, ZNF557, NR5A1, GLI3, IRX1, TEAD2, ZNF575, ZBTB5, ZMIZ1, DMRTA2, OLIG3, NOBOX, UBTFL1, ZBTB4, ZNF507, KLF9, OLIG2, SOX5, HNF1B, ZBTB26, ZNF268, LHX6, SPDEF, THAP6, GABPA, MAFA, HINFP, FAM170A, ZBTB7B, SETBP1, ZNF473, ZSCAN26, POU6F2, NFYB, ZNF740, MTA2, ZGLP1, OLIG1, TERF1, ZSCAN9, PAX8, AFF4, REST, FOXK1, BNC1, THAP11, LCORL, VAX2, BHLHE23, ZNF280B, NCOR1, ZNF735, SIX2, ZNF587B, SALL2, DACH1, ZNF74, ZNF518A, KLF7, ZNF580, ZNF713, ZNF282, ZNF444, PLSCR1, ZSCAN5A, ZFP37, ZNF304, TADA2A, ZNF250, THAP10, DUXB, FOXI1, ZNF608, RFXANK, CSRNP1, ZNF275, NFIC, CPHXL, FOSL2, PKNOX1, NPAS4, NFIB, KLF12, ZNF195, FEV, PEG3, ZNF665, TCF12, ZNF438, RCOR2, ZBTB24, ZNF343, PAX1, DBP, TFAP4, SOX1, ZFP14, KLF14, ZNF532, ZBTB39, SOX21, ZFP3, ZNF32, LBX2, ZNF300, ZNF746, BAZ2A, RORA, PHOX2A, NFYC, ZSCAN16, ETS1, GLIS2, MYCL, ZNF470, PRDM4, IRF6, SOX7, HDX, ZNF449, BARHL2, FOXN4, ZNF236, FOXH1, ZNF287, ZNF618, ZFP90, ELF3, TFAP2D, LITAFD, ZNF222, ID2, MXD3, ZFPM2, TEAD1, ZNF785, HAND2, ZNF414, ZNF491, PROP1, ZNF382, DMRTC1, ZNF316, ZNF646, CC2D1A, TFAM, ZNF177, ZBTB14, HSF4, TULP3, DMRT3, SMAD9, HMGA2, SRY, ZFP92, LYL1, ZNF217, CSRNP2, ZBTB37, GFI1, ZNF624, HOXD11, RFX6, TOX, HOXC4, ZBTB43, TULP1, ZNF417, BARX2, ZNF805, POU5F1, CARHSP1, FOS, ZNF90, FOXA3, IKZF2, SALL3, ZNF701, LCOR, TULP2, ZNF384, AIRE, NR1D2, ZNF639, PRDM15, TFEC, ZNF25, TPRX1, RHOXF2B, ZNF513, OVOL3, ZNF138, ARID3C, ZNF540, POU2F2, RFX1, RXRB, ZNF284, ZNF331, ZNF480, LOC728743, ZFHX4, NFXL1, SP2, ARID5A, ZNF777, RFX2, BHLHE40, ARID1B, FOXD4L1, ZNF174, ATF6, MYF5, KIAA1549, GATAD2A, ZNF658, HOXB2, TCF15, ZNF500, ZNF341, POU5F2, VEZF1, IRF4, SFPQ, ZNF768, ZNF564, ZNF16, NEUROD2, ZNF600, NFKB1, ZNF653, NR4A2, NR2F6, OTP, ZNF23, DLX6, ZNF563, NR4A1, RXRG, MYB, ZNF791, ZNF443, MNX1, MYEF2, ZNF672, UBTF, TFAP2B, CREM, HOXA9, ZNF283, ZFP41, MYSM1, CDIP1, FOXF1, HSFX3, IRF3, HELT, FOXE1, HBP1, ZNF81, RCOR1, CNBP, NFIA, ZNF503, ARID2, ZNF79, L3MBTL3, THRA, ZNF35, ZNF525, IKZF3, ZFP57, HIVEP1, ZNF17, LBX1, ZIC3, HIC2, OTX2, BARX1, ZNF649, HIVEP2, WT1, ZNF705B, ZNF322, BCL6B, CREBRF, ZNF816, MYBL1, ZNF76, HES3, ZNF678, PRDM8, ZNF280A, PLEK, ZNF383, ONECUT3, ZNF664, PLAG1, ZZZ3, CDC5L, TCF24, MYOG, ZNF610, CREB1, MXD4, TFDP2, ZNF526, MEIOSIN, IRF5, POU3F2, ZNF45, ZNF629, PDX1, HSFX1, ZXDC, ZNF276, HOXB9, ZNF264, ZNF248, ZNF727, RFX5, NR0B1, ZNF211, GATAD2B, RAX2, DMRTB1, ZBED2, SIX6, ZNF730, PHTF1, NR4A3, TLX1, ESRRB, SNAI3, ATF7-NPFF, IRF2, ZNF813, HOXC9, ZNF808, ZNF599, HES2, ZNF789, TEAD4, HES4, EBF3, ZNF14, ZFP64, TSC22D1, MSGN1, GATA6, ZNF852, SREBF1, NR2F2, IRX5, FOXL2, ZBTB16, SNAPC4, ZNF596, HES6, MIER3, ZBTB40, ESR2, ZNF394, NKX2-8, ZNF875, YEATS4, RUNX2, CREBZF, PRDM16, LHX5, ZNF75D, ZNF707, ZNF385A, ZNF274, ZNF587, NFE2, ZNF431, BCL6, OSR1, ZNF667, ZNF502, TGIF1, ZNF22, ZNF155, ZBTB46, ALX3, ZNF391, NKX6-2, MTA3, HSFX4, POU4F1, PAX9, ZXDA, CDX1, HOXD13, ZNF697, KLF18, ZNF207, HMGB2, ZNF696, ZNF711, TOX4, ZNF761, GATA5, NEUROD6, ONECUT2, FOXF2, ADNP, CREB3, MEF2C, ZNF165, CCDC169-SOHLH2, ZNF141, TAL2, FIZ1, SP9, ZNF800, DNAJC1, RERE, GATA1, ZNF559, CSDC2, CAPN15, ZNF644, NFIX, ZKSCAN2, TP63, NCOA1, ZNF433, TERF2, ZNF329, GSC2, HAND1, ZNF496, NR3C2, ZIC5, SALL1, ZNF468, ZIC1, ZNF627, ZNF83, ZNF570, UBP1, ZNF652, ZBTB34, NFKB2, ZNF483, EGR1, ZNF620, FOXG1, GATA3, ZNF585A, ZBTB41, ZNF441, ZNF133, BLZF1, ZNF154, PAX5, ZSCAN31, FOXJ1, HMX1, NR6A1, ZNF716, EN1, GRHL3, ZNF516, ZNF10, ZNF766, PBRM1, ZNF723, ZNF488, PREB, ZBTB45, ZNF510, CIC, ZNF136, ZNF281, ESRRG, ZNF490, THAP2, ZNF548, CENPT, TOX2, ETV7, DMBX1, TUB, FOXP3, ZNF354A, ZNF529, STAT6, NFX1, NR1D1, POU3F1, LHX8, ZNF527, ATF5, ZNF773, SUB1, ZNF582, GTF2I, ZNF396, NFATC1, MYOD1, TBX10, ZNF285, TFAP2A, ZNF19, TBXT, BHLHA9, ZNF7, GMEB2, PAX2, ZNF718, ZNF594, NEUROG3, ZFP69, ZFY, ZNF709, ATF2, ZNF605, EPAS1, BSX, INSM1, ZNF385B, NCOR2, CAMTA2, HMGXB4, AEBP2, SMARCA1, ZSCAN32, HMGB4, PAXBP1, OVOL2, JARID2, ZIC4, ZNF626, MGA, WIZ, HMBOX1, ZNF710, GLIS1, ZNF792, KLF3, ZNF395, MNT, ARGFX, GLI4, ZNF415, STAT5A, ZNF214, ZNF225, ZNF574, HOXD4, ZNF24, GRHL2, DUXA, ZBTB21, IKZF5, GSC, ZNF774, ZNF230, RAG1, POU3F3, ZKSCAN7, TWIST2, SCX, IRX4, FOXD1, SP3, ELF5, TFE3, MXD1, ZNF260, HOXC10, ZNF841, HSF1, PRRX2, ZNF705A, YBX2, FOXC2, ZNF208, SSRP1, PITX2, ZBTB7C, YBX3, SMARCC2, ZNF85, ZFHX3, PIAS4, ETV3, HNF4G, KLF1, ZFP36L2, CUX1, MAX, SIM2, ZNF561, MECP2, ZNF486, EHF, IRF8, SIX1, ASCL5, USF2, SOX30, ZNF439, TADA2B, BACH2, TBX19, ZNF619, NKX2-2, ZNF827, ISL2, BCL11A, FOXR2, ZNF366, MYT1L, ZNF101, GTF3A, ZNF648, INSM2, ZNF670, ZGPAT, NANOGNB, MLXIPL, EMX2, ZNF48, ZNF783, FERD3L, E2F7, HOXC11, TAX1BP1, ZNF568, NFIL3, ELF4, E2F2, ZNF317, ZNF280C, ZNF157, ZNF324B, SOX17, ZNF585B, CUX2, ZNF823, MIS18BP1, ZNF219, SREBF2, SP7, ZNF112, GFI1B, USF3, FOXK2, ZNF140, ZNF583, ZSCAN30, ZBTB42, ZNF213, KLF11, TBX21, MAZ, PTF1A, FOSL1, MAFB, EGR3, ZNF98, ZBTB32, ZBTB10, LHX4, VSX2, ZNF541, HOXA7, PAX7, MBD3, ZNF189, ZNF705D, ZNF699, ELK1, ZNF721, ZSCAN2, ZNF232, PRDM13, ZNF41, TLX3, ZNF559-ZNF177, CEBPE, ZFP36L1, THAP12, ZNF326, ZNF114, HES1, PRDM9, ARID4A, NHLH1, ZNF708, ZNF554, ZBTB49, ZNF425, SOX8, ELK4, ZBED5, THAP9, ZNF235, FLI1, HSF2, JAZF1, ZNF107, TSC22D3, POU2F3, THAP4, MLX, KLF2, ZNF660, TCF23, ARX, ZNF160, ZNF786, FOXP4, PITX3, THAP5, ATF1, ZNF492, BCL11B, TBX3, NFRKB, RARG, FOXD4, ZNFX1, ZBTB11, ZNF512, TBX1, NR0B2, HOXA13, KLF5, ZNF584, ZNF514, ATOH1, ZNF729, ZNF878, ISL1, HES5, TCF21, CLOCK, TP73, ZNF354B, PHB1, ZXDB, ZKSCAN4, SOX12, ZNF682, HOXA2, ZNF398, ZNF517, NHLH2, LMX1B, E2F1, ZNF668, ZNF630, POU5F1B, ALX1, DLX3, ZNF732, HSFY2, PURG, ZNF616, ZNF318, ZBED3, AHRR, ZIC2, BCLAF1, PRDM10, PRDM12, TSHZ3, ZNF578, SOX11, ZIK1, PARP12, MXI1, NKX3-1, HOXB5, HSFX2, MYCN, SIX3, ALX4, ZNF692, ZNF227, ZNF280D, PITX1, ESX1, HMX3, ARNT, ZNF256, MIXL1, ATOH7, PRDM6, ZNF623, ZNF844, NR2C1, GABPB1, ARID3A, ZNF772, CTCFL, ZFHX2, TFAP2E, FOXD4L6, EBF4, OTX1, GBX1, POU2F1, FOXO1, ZNF681, MAFK, ATF3, THRB, ZNF536, FOXD4L3, YBX1, ZNF212, MBD2, ZBTB20, ZNF296, ZNF551, ZFP30, ZNF714, ZNF750, PRDM11, RFX8, ZNF43, SOX18, ZSCAN29, ZNF132, NFATC2, MITF, NKX2-3, ZNF302, LMX1A, ID3, ZNF782, NSD2, SIX5, NR1I2, AFF1, DNAJC2, ZNF239, ZNF20, EVX1, WDHD1, ZNF142, FEZF1, MBD4, GCM2, DMRTC1B, FOXO6, ZNF567, STAT1, TBX5, ZNF469, ZBTB6, GZF1, SOHLH2, RUNX1, NR5A2, ETS2, AFF3, ZNF501, IRX2, MEF2D, HOXC13, ZNF37A, TBX22, NR3C1, VDR, ZSCAN21, ZNF26, PURB, MBD1, ZBTB35, ZNF764, SHOX, PROX1, ZNF77, GPBP1L1, KLF13, ZNF143, ESRRA, ZNF615, EGR2, KMT2C, NR2F1, GTF2IRD1, ZNF552, ZNF674, ZBTB22, EVX2, ZNF787, STAT3, TRPS1, YY1, ZNF565, TBX2, ZNF837, BMAL2, BATF2, HOXA3, SMARCC1, ZNF34, ZNF589, CDX2, ZNF471, FOXR1, HMGB3, RBPJL, ZNF888, ZNF404, LTF, ZNF518B, MECOM, CEBPG, CREB3L2, ZNF184, ZNF397, NKRF, NR1H4, HEY1, ZNF429, ZBTB44, ZNF528, ZSCAN22, CDX4, ZNF418, SOHLH1, ZNF765, ATMIN, ZEB1, FOXN1, ZSCAN4, SMAD7, MEIS1, KLF10, ZFTA, NKX2-4, SOX9, SPI1, NFYA, ZSCAN20, IRX3, ZNF345, ZBTB8A, ZNF683, HSFY1, ZNF432, ZNF622, ZNF334, ASCL2, ZNF784, ZBTB47, GCM1, KLF16, HMGA1, LHX9, VENTX, GLI2, EOMES, PATZ1, SMARCE1, LITAF, THAP8, PAX3, FOXB2, POU4F3, ZNF292, SMAD4, HLF, ZNF423, DEAF1, ZNF200, ZNF814, TCF7L2, TFDP3, ZFP62, ONECUT1, SP5, PBX2, ZIM3, TFAP2C, PRRX1, SOX14, HOXB4, POU6F1, ZNF597, ZNF233, NKX2-1, BATF, CTCF, PAX6, ZBTB1, BNC2, SETDB1, GON4L, GBX2, ZSCAN25, ZNF257, ZNF550, HHEX, MESP1, ZNF654, TMF1, LRRFIP2, PBX4, BATF3, GLI1, ZNF484, MYC, ZNF18, ZFP1, AKNA, NEUROD4, HNF4A, TSC22D2, MIDEAS, ZBTB25, CEBPD, ZNF613, ZNF30, MYRFL, HMGB1, HOXA4, REPIN1, ZNF763, ZNF556, ZNF595, ZNF846, ERF, SP8, RFX3, ZNF675, ZNF770, AHR, ZNF780A, MYBL2, ZBTB17, ZNF28, STAT4, ZNF614, RARA, ZNF445, SMAD1, HLX, ZNF845, FOXL1, HNF1A, FOXD3, TBX4, TBR1, VSX1, ZNF891, YY2, ANKRD30A, ZBTB3, EN2, MYNN, CEBPB, ZNF625, ATF7, HOPX, ZNF446, FIGLA, ZNF416, NOTO, ZNF566, NFAT5, ZNF205, FOXC1, ZNF722, DBX2, ZFAT, BHLHE22, POU1F1, ZNF100, TCF19, ZNF749, EBF1, ZSCAN12, ZFX, SP6, ZIM2, ZNF251, TCFL5, ZNF671, ETV6, ZNF229, ZKSCAN1, ZBTB12, ETV1, ZNF224, ZSCAN18, CENPX, LHX3, ZNF655, ZNF860, TCF7L1, PGR, ERFL, SP4, ZKSCAN5, ZBTB18, TWIST1, ISX, TCF4, TBX6, HIF1A, MLLT10, FOXD2, PRDM2, TFEB, CAMTA1, GCFC2, DRGX, HOXB6, HOXD12, ZNF354C, FOXN2, POU3F4, GSX1, DBX1, NRL, ERG, PKNOX2, ZBED1
